Paper: PMC11821268
Gene lists read by software from the paper's tables and supplementary files (Rummagene). Names were converted to human gene symbols, whatever the organism studied; row order is not kept.

Column: aqae105_suppl_supplementary_table_s1.docx-0-Antibody
Genes (5): PTPRC, CD34, MME, CD22, CD19
